Source: Rummagene, which extracts columns of genes from supplementary tables. Genes are given as human symbols even where the study used another organism, and not in the table's order.

Genes (6): BNIP3L, CDK9, FBXO32, TARS3, TYRO3, ZC3HAV1
Column: main.nxml--Gene_symble
Caption: (KARS, ATN7, ARF14 etc.) were found involved in the epigenetic modifications (see Fig. 5B). **Table 2**  Information of differential methylated genesCDK9BNIP3LZC3HAV1TYRO3FBXO32TARSL2

Genes (15): BNIP3L, FST, HNRNPAB, HTR4, JUP, LYSMD2, MPC2, MYCBP, OXCT1, PHF1, PPARG, SCARF2, TNKS2, TTL, ZC3HAV1
Column: mmc2.xlsx-TableS1-Table_S1_Expression_genes_affected_by_methylation_in_HCP_of_three_comparison_of_P_vs_C_A_vs_C_and_P_A_vs_C
Caption: Supplementary tables

Genes (135): ABCB7, ACE, ACVR1, ADRA2A, ADRA2B, ADRA2C, ALG2, ANPEP, APLP2, ARF5, ARHGEF2, ARPC5, ATRN, BAK1, BCL11B, BMP6, BNIP3L, BTBD1, C2, CCN2, CEP78, CERS3, CHGA, CHSY1, CLDN5, CLDN7, COL5A1, CPOX, CRISPLD1, CTNNB1, CXCL16, CYTH2, DEPDC5, DNAJA4, DNAJC6, DPF3, DTNBP1, EGR2, ELP6, EMX2, ENG, ESR1, FABP7, FBXO32, FGFR1, FLVCR1, FMR1, FST, FUOM, GAL, GLMN, GNAI2, GPI, GRM4, GSR, HEY1, HMGA1, HNRNPAB, HSP90AB1, HSPH1, HTR4, HTR7, IGFBP3, IGFBP7, ITGB1, IVD, JUP, KBTBD3, KCNG1, KCNJ3, KCTD20, KHDRBS3, LAMP1, LRFN2, LRP12, LRRC1, LYSMD2, MAGI3, MAP3K1, MAPDA, MAPKAPK5, MICAL3, MIPEP, MORF4L1, MPC2, MRPL18, MYO6, NECTIN1, NHEJ1, NPR1, NSMAF, OGFOD2, ORMDL1, OTUB1, OXCT1, PCIF1, PCK2, PEX6, PGAM2, PHF1, PLPP2, PLPP4, PNPLA2, PSME2, PTPRA, PYGM, RAB11FIP2, RBP1, RCOR1, RHOV, RIMBP3, SCARF2, SDR16C5, SERINC4, SF3B4, SLC2A8, SLC35B3, SLC35D1, SLC5A10, SLC6A8, SST, STC2, STIMATE, STOX1, SUSD6, TOB1, TRMT6, TRPC3, TSPAN9, TYSND1, UPK3A, VAV2, ZFP64, ZMIZ1, ZXDC
Column: mmc2.xlsx-TableS3-Table_S3_Information_of_genes_with_different_methylation_modification_in_three_comparison_of_P_vs_C_A_vs_C_and_P_A_vs_C
Caption: Supplementary tables

Genes (55): ACE, ALG2, ARHGEF2, BNIP3L, CCN2, CDK5R1, CDK9, CRISPLD1, DNAJC6, ENG, FBXO32, FLVCR1, FMR1, FST, GLMN, HEY1, HIRA, IGFBP3, IGFBP7, ISLR2, KCTD20, KLF5, LOXL1, LRRC1, MAP3K1, MCF2, MORF4L1, MRPL18, MYB, NID2, NOC4L, PATZ1, PIM1, PLEKHA1, PLEKHG3, PLK3, PPARG, PPP1R12A, PSME3, RAP2A, RB1, RPL27, SF3B4, SHC3, STOX2, THOC2, TM9SF3, TNKS2, TRMT6, TTL, TUBGCP3, VAV2, ZC3HAV1, ZFP64, ZNF318
Column: mmc2.xlsx-TableS4-Table_S4_Differential_genes_involved_in_GO_terms_of_three_comparisions_of_P_vs_C_A_vs_C_and_P_A_vs_C
Caption: Supplementary tables

Paper: PMC7125705
